Gene lists read by software from the paper's tables and supplementary files (Rummagene). Names were converted to human gene symbols, whatever the organism studied; row order is not kept.

Genes (129): ENOSF1 WEE1 NCOR1 EPHA2 MSH2 SRC NTRK3 PDGFRA CYBA JUN CASP8 ALK E2F1 EWSR1 TPX2 MSH6 FANCD2 GNA11 LRP2 KMT2C EMSY EPHA5 KDM5C TSHR MST1R CHEK2 GNAS PBRM1 FLT4 ASXL1 TET2 CYLD CCN6 GNAQ KMT2A AXIN1 MAP4K4 BCOR RMDN2 MYCL FANCF ARID1B SMARCA4 H3C2 NFE2L2 PHKA2 PPP1R13L PIK3CA TP53 ZNF703 JAK3 IL7R RUNX1 PIK3CG CYP19A1 TCF7L2 ATRX HGF AR MAP2K1 ETV1 FGFR1 SIK1 WNK3 NPM1 EGF ABCC2 PTPRD MAPK1 MTOR NUP93 CEBPA IGF1R CREBBP MARK1 IRS2 PARP1 CDH1 CYP2E1 LRP1B CYP2C19 NCOA3 DSCAM CYP2D6 ATM ERBB3 BCR DPYD CTNNA1 POLR1G ESR1 BRCA2 SMARCB1 TENT5C B2M ARID2 GRIN2A JAK2 AXL MET KMT2B KMT2D EPHA3 CDKN1B CD22 FGF19 MED12 CD38 FBXW7 WT1 DAXX SLCO1B3 KAT6A CIC ARID1A SETD2 APC KIT H3-3A SOD2 NOTCH1 RPTOR BCORL1 CRKL CDKN2A PRKDC RICTOR SOX10 FLT3
Column: 10120_2019_965_MOESM3_ESM.xlsx-mutations_in_HAS_tumors-Gene_knownGene
Caption: Supplementary material 3 (xlsx 269 kb)

Genes (69): MSH2 BCR BAIAP3 ATRX MET JUN PDGFRA PTK2 SIK1 TPX2 KMT2C NUP93 FANCD2 EMSY CDC73 CIC PPP1R13L EWSR1 LRP1B FGF19 MST1R MAP3K1 CYP2C19 SOX10 CASP8 GNAQ RICTOR FLT4 ABCC2 EPHA2 SRC GRIN2A SMO MAP4K4 AR PIK3R1 NFE2L2 MDM4 GNAS WEE1 FGFR1 CD38 KIT GNA11 ERBB3 CRKL CYBA BRCA2 EGF E2F1 LRP2 BCOR HGF FLT3 ENOSF1 ZNF703 PIK3CG DPYD CDKN1B KMT2B SETD2 NCOA3 JAK2 NOTCH1 IRS2 MED12 MSH6 ARID1B BCORL1
Column: 10120_2019_965_MOESM3_ESM.xlsx-mutations_in_HAS_NAT-Gene_knownGene
Caption: Supplementary material 3 (xlsx 269 kb)

Genes (135): MAP4K4 KMT2B GNA13 MAP2K4 ERBB4 JUN JAK3 ITK EGFL7 SULT1A2 FANCL CRLF2 TP53 B2M MRE11 CEBPA TPMT ARID2 C8orf34 ALK ARID1B RRM1 FANCD2 ERBB2 PTK2 CIC PIK3CB ERBB3 SOX2 MED12 IGF1R WT1 IKZF1 CYP2A6 BRIP1 CBR1 LCK CDKN1B NEK11 FBXW7 KMT2C ROS1 PTPRD ATM NQO1 ABCC2 LRP1B KIT EPHB3 RB1 AR NCOA3 CARD11 KLHL6 NCF4 MS4A1 UGT2B17 RNF43 SRMS BCR EPHA4 PRKCA ABCG2 IGF2 TYRO3 KDM6A GNAS DDR2 SPEN SLC22A1 WNK3 EPHA7 KMT2D MET MAP3K1 BCORL1 KMT2A LRP2 CCND2 FLT3 ZNF703 FLT4 EPHA8 MCL1 RMDN2 FGFR3 SIK1 TK1 ADGRA2 KAT6A CTNNA1 NKX2-1 ENOSF1 MAPK9 SETD2 FLT1 BAP1 PRKCE PPP1R13L GNAQ GPC3 PIK3CA APC SMO XPO1 PDGFRA CREBBP IKBKB MTHFR DSCAM NOTCH1 SMARCB1 MEN1 NFKBIA PDK1 CHEK2 TGFBR2 CYP4B1 TET2 MSH2 NF2 STAT6 FANCA CDH1 CBR3 PIK3CG DDR1 ASXL1 BRCA2 CASP8 DPYD ARID1A EPHA3 PRKDC MYCL
Column: 10120_2019_965_MOESM3_ESM.xlsx-mutations_in_CGC_tumors-Gene_knownGene
Caption: Supplementary material 3 (xlsx 269 kb)

Genes (74): SMO LRP2 PRKDC SPEN FLT3 FLT1 MED12 KAT6A AR STAG2 CEBPA SMARCA4 MCL1 BRAF CTNNA1 ZNF703 PTPRD RMDN2 WT1 TPMT TYRO3 WNK3 AKT1 KDM6A KMT2C IKZF1 BRIP1 GNAQ DDR2 NCOA3 IKBKB ARID1A GPC3 CD33 TK1 FGFR3 PPP1R13L PIK3CB KMT2D SETD2 MTHFR DPYD KIT EPHB3 ABCC2 ERBB4 FANCD2 PDK1 ALK CTCF ARID1B NEK11 ASXL1 TMPRSS2 FLT4 EGFL7 FANCL APC CDKN1B BRCA2 RB1 CRLF2 CBR1 GRIN2A MRE11 EGFR KDM5C ARAF KMT2B BCORL1 KDM5A BCR SRMS PDGFRA
Column: 10120_2019_965_MOESM3_ESM.xlsx-mutations_in_CGC_NAT-Gene_knownGene
Caption: Supplementary material 3 (xlsx 269 kb)

Genes (92): ASXL1 ACVR1B MDM2 CDK4 SRC TPX2 NKX2-1 CDK12 SOX10 AURKB E2F1 SUFU SRMS EGFR XRCC1 FOXL2 ROCK1 KRAS MKNK2 GSTP1 NFKBIA TNFAIP3 VEGFA EWSR1 GNAS COMT H3-3A RICTOR PIK3CB MYC CCND3 RPTOR BCL2L2 CDKN2C TGFBR2 STAT1 FGF14 CD79A YES1 DNMT3A AKT2 GSTM1 CCNE1 VEGFB TOP1 IGF1 CIC CD74 CDKN1B PARP2 CAMK2G IL7R CHST3 BIRC5 FGFR2 CDK5 EPHB3 EPHX1 MTRR ERBB2 FKBP1A MET MCL1 CEBPA B2M RPL13 TCF7L2 DAXX CDK2 MYCN TYMS JUN ABCC4 HCK ENOSF1 ARFRP1 SLC10A2 SULT1C4 PPARD MPL SKP2 TNFSF13B NCOA3 PRKAA1 STK4 MAPKAPK2 MAPK1 SMARCB1 CSK PTK6 PIK3CG EPHB2
Column: 10120_2019_965_MOESM3_ESM.xlsx-CNVs_in_HAS_tumors-Gene
Caption: Supplementary material 3 (xlsx 269 kb)

Genes (39): DAXX PRKAR1A TNFAIP3 HSP90AA1 NFKBIA VEGFB RPL13 CD74 B2M H3-3A SIK1 STAT3 TK1 TGFBR2 CDKN1B BCL2L2 WEE1 CD79A MKNK2 CCND3 CDK5 JUN CAMK2G FANCF MCL1 RUNX1 MYC CDK9 GSTM1 SOD2 PRDM1 CSNK1A1 GNA13 CDKN2C PIK3R1 MEN1 EGR1 CCND2 CDK2
Column: 10120_2019_965_MOESM3_ESM.xlsx-CNVs_in_HAS_NAT-Gene
Caption: Supplementary material 3 (xlsx 269 kb)

Genes (30): TPX2 VEGFB H3-3A CDK2 CDKN1B STAT4 EGFR ERBB3 VEGFA PDK1 CDK12 ERBB2 GSTM1 KRAS BCL2L2 MDM2 CCND2 CCNE1 CCND3 PHF6 MCL1 NFKBIA CSNK1A1 MKNK2 STAT1 KDM6A NFE2L2 CDK4 DAXX JUN
Column: 10120_2019_965_MOESM3_ESM.xlsx-CNVs_in_CGC_tumors-Gene
Caption: Supplementary material 3 (xlsx 269 kb)

Genes (47): SOCS1 VEGFB B2M PHF6 CD74 TK1 PRDM1 MTHFR STK4 CCND2 TGFBR2 FANCF MEN1 MAPKAPK2 NFKBIA DAXX CCND3 CSNK1A1 MCL1 PRRT2 JUN CDK5 H3-3A SGK1 CDK9 HSP90AA1 CDK4 RUNX1 CDK2 KDM6A CDKN1B TNFAIP3 BIRC5 GSTP1 CDKN2C GNA13 RPL13 SOD2 NPM1 PIK3R1 CD79A CAMK2G MKNK2 WEE1 MYC BCL2L2 GSTM1
Column: 10120_2019_965_MOESM3_ESM.xlsx-CNVs_in_CGC_NAT-Gene
Caption: Supplementary material 3 (xlsx 269 kb)

Genes (21): RICTOR SRMS ERBB3 PTK6 MAPKAPK2 SKP2 FKBP1A ARFRP1 TPX2 TOP1 CDK12 STK4 SRC PRKAA1 VEGFA E2F1 NCOA3 CCNE1 ASXL1 GSTP1 ERBB2
Column: 10120_2019_Article_965.nxml--Gene
Caption: a subset of patients with HAS was found to have increased CNGs at the **2**  CNGs in HAS and CGC tumour tissuesMAPKAPK2SKP2RICTORPRKAA1VEGFAGSTP1CCNE1ASXL1TPX2E2F1SRCTOP1STK4NCOA3SRMSPTK6ARFRP1FKBP1AERBB2CDK12ERBB3

Paper: PMC6811386
